Gene lists read by software from the paper's tables and supplementary files (Rummagene). Names were converted to human gene symbols, whatever the organism studied; row order is not kept.

Genes (849): HSPA4, JUP, H2AX, RSL24D1, OSBPL8, C19orf53, PA2G4, CYSTM1, CKS2, GLUL, FDFT1, SRSF11, DSTN, EIF3D, SCP2, RPL37A, RPL3, MCM7, DNMT1, ZFP36L1, RPL31, EMP1, MDH2, KRT8, YWHAE, CBX3, RAP1A, RBMX, CCT8, TRIR, VIM, GSTO1, NDUFV2, TMA16, ERH, FAM3C, ALOX5AP, SOX4, PRDX2, GPRC5A, PRKAR1A, ANP32B, C12orf57, HNRNPR, FRMD4B, ZNF706, H3-3A, MYDGF, SNRPB, ACBD3, MT-CO2, EDF1, SSRP1, EIF3E, CLTA, BZW2, EIF2S2, NOP53, PTBP1, ARL5B, ANAPC16, CCAR1, ACTN1, SEPHS2, APRT, RPA3, THOC2, ATP5IF1, TPX2, HMGN1, RALB, THRAP3, NMI, PSMB5, BAZ1A, GLUD1, RNF149, RPS16, BZW1, VDAC1, RBX1, UBB, ENY2, ILF2, HNRNPA1, NUCKS1, EIF5A, GNB2, NAMPT, SNRPG, ALYREF, SMS, PRDX6, ANXA4, TOMM22, MDH1, CAP1, POLE3, INSR, YWHAG, HINT1, STK4, PLP2, BASP1, PDZK1IP1, IL1R2, COX6B1, CAMKK2, CDC37, SF3B5, ATAD2, NME1, RTN3, CCT3, SUGT1, CD79A, PNPLA8, SERPINB6, PNP, OSTF1, COX20, RPS21, PPA1, GFUS, USP14, METAP2, HNRNPF, MESD, COX5A, HNRNPAB, PTPN12, SRSF7, SLC25A3, SNRPA1, HDGF, RPS3A, LSM2, TCF4, PNN, PDIA4, RPL39, YBX1, RAD23A, WDR43, IPO7, COX8A, RPL35A, SRSF10, RFC1, PTTG1, PPDPF, UBE2I, KLF5, PDCD5, RPS17, CAPZA2, RPL30, ABRACL, PSMD1, CLDN4, PKM, GOLGA4, NDUFB8, APPL1, H4C3, GAPDH, SRP72, TCEA1, SPINT2, EIF5B, CAPNS1, SNRPE, CMPK1, ZYX, GNAQ, DNAJC15, EIF3A, TTC3, PDAP1, C1QBP, SSR3, ATP5PO, H3-3B, EEF2, MZT2A, RPS20, SOX9, PFDN5, NDUFB10, TXNL4A, PSMA7, WDR74, RBBP7, UFC1, SERBP1, MT-ND3, ARPC5, MARCKS, ILF3, BID, IMPDH2, UQCRQ, GCLM, NUCLEOLIN, GABARAPL2, RBM17, RPS11, EIF2S1, GSTP1, ATP5MG, LAMP2, RPL22L1, SAT1, RPS26, LGALS3, ATP5PD, HSP90AA1, SSBP1, ATP5MC1, RNF213, HNRNPA0, PHLDA2, TUBA1B, ASAP1, RPS9, SAMSN1, ZC3H15, COX7A2L, GMFG, HSPA5, EIF4H, AHCTF1, PAK2, NSA2, SLC16A1, KLRB1, RBBP4, SOD2, NOP10, TSPAN13, ACTB, PSME2, TCP1, ASS1, BAZ1B, SYNGR2, PTPRC, ATG3, MBOAT2, MLEC, ANXA3, CD46, HLA-B, EEF1A1, SUPT16H, PPIB, APP, PABPN1, GOLM1, ERP29, DDX46, HELLS, TRIM28, RPS10, RPS25, GPSM3, SNRPD2, RBM39, SELENOW, NDUFS5, NHP2, AGO2, SNRPB2, HDLBP, BRD2, RPL11, PPM1G, ANP32A, TAF15, TXN, CHCHD10, CD24, DYNLL1, PIGR, ATP6V1A, SMC1A, SUMO2, IFNGR1, CAPRIN1, FUBP1, PALLD, ZFP36L2, RPL27A, HMGA1, HSPB1, EIF3K, RPL15, ETF1, RPL27, MT1E, RBM25, EIF3H, MRPL57, PSMA4, MT-ND6, RNF7, NONO, CFL1, CENPF, LBR, S100P, GABRP, MRPS34, H2AZ1, IVNS1ABP, OST4, HMGN2, DBI, NDUFB4, RNF130, RPL28, ANAPC11, HNRNPD, NOLC1, RPS19, TUBB4B, CALM2, SLC25A37, UQCRH, ASPM, WDR45B, HLA-E, CD2AP, XRCC5, TMED10, SEC61G, RBMS1, SOD1, YME1L1, NDUFS6, RPN2, HNRNPM, UBE2N, CANX, CCND1, HSPA9, IFNAR1, YBX3, NPM1, DDIT4, ITGB1, LSM7, ATP1B1, TMPO, KRT7, RCC2, RAC2, RPL5, ATP5PB, RIPK2, CCL4, HMGB2, YWHAQ, PARP1, ECHDC1, SBDS, EIF3F, RPL10, ANXA2, PAICS, EIF5, RPL29, RPL32, CHORDC1, SRSF3, OCIAD2, RPL14, HNRNPH2, CIAO2B, SRGN, FXR1, RPLP2, CTNND1, RALA, ATP13A3, PCLAF, TUBA1A, ELF3, XAF1, PCBP1, U2SURP, CACYBP, EPCAM, STK40, MYC, BLVRB, CBR1, DNAJA1, S100A10, CALR, TALDO1, LMAN1, GNL3, HLA-C, RPL13A, SDCBP, KHSRP, MANF, PHB1, MME, EEF1B2, LDHB, CCT2, DSG2, CYC1, SRP9, GNLY, PEBP1, ODC1, PPP1R14B, EIF4G2, OAZ2, RPL9, RPS14, NUDC, KRT19, PYURF, TPM1, TRA2B, ABCE1, MGST3, GPX4, RTN4, KDELR1, PSMD7, ARL6IP1, RPS8, RPS4X, COX7A2, UQCRC1, ATP6V1F, MRPL3, HACD3, GPI, COMMD6, RTF2, LARS1, FXYD3, SLIRP, NARS1, PPP1CC, EIF4B, H2AZ2, DNTTIP2, SFPQ, XRCC6, RBM3, FTH1, RPS5, NUCB2, RPS24, COX5B, NUSAP1, S100A16, MYH14, ETHE1, RPL23A, RPLP1, TYMS, RPS29, NCBP2, EIF1AX, APEX1, NAA10, RPS3, OLA1, BHLHE40, JUND, FABP5, UBA52, UQCRFS1, COX7C, IER3, RPL12, G3BP1, RPL22, FLOT1, LAMP1, DEK, SMC4, SYNCRIP, PPIF, RBIS, SRP14, GNAS, MRPL51, SMARCA5, MRPL18, COX6A1, GADD45GIP1, SHKBP1, NACA, SRM, PCBD1, UBE2S, ESD, PLK2, RPLP0, MBOAT7, PDLIM7, KRT10, SERPINH1, COA4, RPL7, COPB1, HSPD1, DUT, STAG2, CEBPD, LDHA, TUBA1C, SERPINB5, RPL17, HADHA, EIF4A1, VDAC2, RAN, AIMP1, PSMD14, DHX9, COPS9, EIF4G1, G3BP2, STAT3, LITAF, FLNB, LGALS1, CD99, CXCR4, COX7B, GRPEL1, RPL37, HMGCS1, CALU, TOP2A, NDUFB9, SNRPF, S100A14, PCNP, SKP1, MARCKSL1, KRT18, DNAJC7, WBP11, KPNA2, ICAM1, PRDX1, RPS15A, VCAN, LMO7, ATP5F1B, EPRS1, NAPA, PSMA1, ST13, NDUFAB1, DHFR, NOL7, KDELR2, RPL36AL, S100A9, CCT5, SYAP1, STMN1, PSMB6, SLC25A6, ID1, BACE2, SET, CHD4, RPS2, TOMM20, CYCS, SEC61B, NFE2L2, VCP, MAT2A, STOML2, RWDD1, RPL26, SH3BP5, HMGN3, CHCHD2, NINJ1, CEBPB, TNFSF10, C8orf33, LMO4, TIMM13, NDUFB7, EID1, SPAG9, NCOA4, CCT6A, DSC2, PRMT1, PTGES3, PPIA, DKC1, PSMC1, ENO1, LPGAT1, SEPTIN11, MIF, SMC3, BANF1, CKS1B, ACP1, RPS12, CD48, PSMB2, SNX9, URI1, RPL7A, MTHFD2, UFM1, SRRM1, AHSA1, TSPAN3, KHDRBS1, CLDN7, MAP1LC3B, SEC11C, POLR1D, ATP2A2, CD53, RPL35, IL7R, TRMT112, MKI67, PHB2, EIF4A2, RPL19, ATP5F1C, CCT4, RPS7, CD9, RPL24, MAL2, CHD1, PSMA5, RPS13, ARF6, RPL38, CHMP1B, MTDH, ERLEC1, SNX27, HSPE1, AKAP1, COXFA4, PERP, BTF3, RPL36A, MRPL4, RPL18, NQO1, CLEC7A, ATP5F1D, ACTR2, RPS15, ETFB, MMP7, PARK7, LRRC59, MRPL52, ATP5MC3, MUC1, TUFM, CAPZA1, NDUFB2, RPL6, DYNC1I2, RPS6, PDIA3, NASP, UBXN1, CENPE, PLAAT4, SAP18, DDX1, ATP5MC2, HSPA8, SNRPD3, TSEN34, POLR1H, PCNA, CBX5, RPL8, TPI1, FYB1, COX4I1, ARL6IP4, IFITM2, CD55, TMED2, RPL23, C11orf58, RRBP1, HNRNPDL, MCM3, RPS23, MT1X, PFDN2, RPL18A, MDK, EIF3M, NAP1L1, AP2S1, CCT7, LSM4, MAP2K3, RHOH, ALKBH7, MAP4K4, TUBB, USP10, ATP5F1A, GGCT, LMNA, SRSF2, UQCRB, SAMD9, NOP56, PSMB1, IARS2, SNRPD1, S100A6, RPL36, RNPS1, ECHS1, SLC1A5, ATP5MF, MT-ATP6, SYPL1, RPL41, RPL10A, BCAS2, RPL13, HSP90B1, FKBP4, SSB, MCUB, TRIM29, RPL21, GNAI3, PSMD8, CCDC59, TNFRSF12A, B2M, RPS18, TAF1D, GTF2A2, SLC25A5, PTMA, PSMA3, EIF3L, MT-ND2, EIF4A3, ATP6V0B, EIF3I, SNU13, E2F3, TBCA, COX6C, RPSA, PMEPA1, POLR2L, TOMM7, GTF3A, HMGB1, IFNGR2, NDUFA12, DDX18, SELENOH, NDUFB11, TMEM258, SEM1, SINHCAF, PDIA6, P4HB, VDAC3, EEF1D, RAB7A, NIFK, HSP90AB1, S100A11, SSR2, LIMK2, GLO1, FBL, RAB5A, STIP1, GDI2, FAU, RRM1, CLINT1, YWHAH, EIF2A, LMNB1, CLSPN, RBM8A, POLR1F, TXNDC17, UBE2R2, SPCS1, ANP32E, DSP, LSM5, RPL4, CD151, GSPT1, EIF3G, GTF3C6, TOB2, CDK6, ATP5PF, CD93, RPS27A, ATP1B3, CD3E, NOP58, SIVA1, CXCL8, MZT2B, PRKDC, RANBP1, ATP5ME, TM4SF1, OSTC, TANK, UXT, NOTCH2, PLSCR1, KTN1, RSL1D1, NRBF2, RACK1, PDLIM1
Column: mmc9.xlsx-Sheet1-Lactylation-related-genes_indentified_from_our_study

Paper: PMC13718854 (part 2 of 2)
